Paper: PMC6591902
Source: Rummagene, which extracts columns of genes from supplementary tables. Genes are given as human symbols even where the study used another organism, and not in the table's order.

Column: 12864_2019_5904_MOESM1_ESM.xlsx-Table_A2-Table_A2_Parameters_from_CytoHubba_Plugin_from_Cytoscape_software_and_hub_genes
Caption: and pathways categories for all DEGs found this study are shown in Additional file **1**  Table A1. Biological Process GO terms and pathways obtained with the DAVID software for differentially expressed genes in Nelore catlle muscle divergent for intramuscular fat content phenotypes. Table A2. Parameters from CytoHubba Plugin from Cytoscape software and hub genes. Table A3. Intramuscular fat associated modules as from co-expression network analysis. Table A4. Biological Process GO terms and pathways obtained with the Reactome FI Plugin from Cytoscape software for co-expressed genes network modules. Table A5. Intramuscular fat associated modules as from co-expression subnetwork analysis. (XLSX 75 kb)
Genes (48): FOXO1 RPS6KA3 RGCC APLNR KLHL30 ARID5B NFKBIA EEF1A1 SRXN1 COL18A1 DLL4 PCDH12 MCAM PLXND1 PMP22 MYBPH ADAMTS20 SPOCK2 NT5C2 KIAA1671 CD93 FSCN1 GFPT2 HSPH1 GNPTAB SLC2A3 CRISPLD2 CIPC CD160 EGR1 MAOA PPP1R3B NFIL3 MED25 SDC4 RNF115 ANKRD52 DNAJA1 MICAL2 RGS2 IER2 TNFRSF12A SFMBT1 SLC9D1 IL1RAP CDKN1A CLDN5 PDE4D

Column: 12864_2019_5904_MOESM1_ESM.xlsx-Table_A4-Unnamed_8
Genes (38): NFKBIA COL18A1 CDKN1A MCAM MAOA NT5C2 FOXO1 MED25 ARID5B RGS2 EGR1 SDC4 APLNR CD93 MYBPH CD160 NFIL3 IL1RAP CLDN5 RNF115 PLXND1 RPS6KA3 FSCN1 HSPH1 CIPC PMP22 EEF1A1 TNFRSF12A PDE4D ADAMTS20 GNPTAB IER2 DNAJA1 SRXN1 GFPT2 DLL4 PCDH12 PPP1R3B

Column: 12864_2019_5904_MOESM1_ESM.xlsx-Table_A6-Unnamed_8
Genes (18): TNFRSF12A HSPH1 ADAMTS20 RGS2 CD160 IL1RAP PDE4D NFKBIA CDKN1A SDC4 MED25 RNF115 SRXN1 DNAJA1 GNPTAB ARID5B CIPC PMP22
